Gene lists read by software from the paper's tables and supplementary files (Rummagene). Names were converted to human gene symbols, whatever the organism studied; row order is not kept.

Genes (15): DIO2, ACKR2, F7, HMX1, F8, GPANK1, C12orf57, F10, F5, ATP5PF, OR6A2, NDUFA2, F3, MAB21L3, ARHGEF15
Column: 11033_2024_9623_MOESM3_ESM.xlsx-Summary_values-Study; 11033_2024_9623_MOESM4_ESM.xlsx-All_accesions-Study; 11033_2024_9623_MOESM7_ESM.xlsx-SNPs_0_1-Study; 11033_2024_9623_MOESM8_ESM.xlsx-15__longer_PR-Study; 11033_2024_9623_MOESM8_ESM.xlsx-15__longer_PR_freq_data-Study_and_DAG; and 2 more

Genes (14): F10, DIO2, F3, F8, C12orf57, OR6A2, HMX1, ATP5PF, NDUFA2, MAB21L3, F7, F5, ACKR2, GPANK1
Column: 11033_2024_9623_MOESM3_ESM.xlsx-Outliers-Article

Genes (14): NDUFA2, ARHGEF15, F3, ATP5PF, GPANK1, C12orf57, F8, DIO2, F5, OR6A2, F10, ACKR2, MAB21L3, F7
Column: 11033_2024_9623_MOESM7_ESM.xlsx-SNPs_shared-Study_and_DAGs

Paper: PMC11178574
